Paper: PMC4156543
Gene lists read by software from the paper's tables and supplementary files (Rummagene). Names were converted to human gene symbols, whatever the organism studied; row order is not kept.

Column: nihms583203.nxml--Gene
Caption: 4 genes (4 FWER significant) which were reported as significant in previously published studies (**Table 1**)  Association of SLE with non-HLA genes. SNPs are assigned to the nearest gene; the ideogram is given in the loc column. The p value, FDR, and rsid correspond to the most significant SNP found within a gene. Previous Association columns indicate whether a gene has previously been associated with SLE and if so, p values and an rsid are given for a representative association. The Dependent On column indicates whether a genes significance can be explained by another gene or regionAssoc.EDEM3BIN1KCNJ3STAT4CNTN6SEC61GIRF5TNPO3MTG1EHFFAM98BTYRO3SPATA8ITGAMMED1RASSF2RNF114
Genes (17): BIN1 CNTN6 EDEM3 EHF IRF5 ITGAM KCNJ3 MED1 MTG1 RASSF2 RNF114 SEC61G SPATS1 STAT4 TNPO3 TSLIG3B TYRO3
